Paper: PMC10132266
Source: Rummagene, which extracts columns of genes from supplementary tables. Genes are given as human symbols even where the study used another organism, and not in the table's order.

Column: Datasheet2.xlsx-SuppTable2-Label; Datasheet2.xlsx-SuppTable10-Unnamed_2
Genes (1211): COTL1, MDK, F10, MSTN, EIF5, LDHB, CRP, MPO, HDGFL2, BIRC7, FGF10, EGFR, IL37, THBS1, KLK14, ARSA, TPT1, HK2, SET, LEPR, S100A4, EFEMP1, NR3C1, SSRP1, LRP1, ICOSLG, KIF23, MB, CD93, OSM, CHRDL1, CCN4, WNK3, CTSB, DCTN2, MMP14, PLK1, MMP1, CFL1, YWHAE, CA9, IFNGR1, FCN1, ARTN, IL6R, HAAO, CD163, CD209, PSMA1, LYPD3, FGF23, STAT6, IL36B, CST5, RSPO2, PLAT, MICA, TNNI2, IL16, KLK7, HP, SERPINE1, TNFRSF18, DPT, GPC2, PDGFC, GAS1, KREMEN2, CFP, SERPINF2, DDC, IL1A, CD38, THBS4, CAMK2B, RB1, CSRP3, NME2, IFNGR2, CASP10, ANGPT2, CMA1, CFC1, NBL1, PRKCI, CLEC4M, GNS, CD27, IGF1R, BMPER, APOL1, ANGPTL3, AURKB, CHST6, NCAM1, EDA, BMX, CDNF, PPIA, CD244, NOTCH3, CCL17, FAP, PGK1, LGALS2, CMPK1, PGLYRP1, CXCL6, MSLN, NAAA, JAG2, DKK1, KIR3DL2, ZAP70, RAC1, ERBB2, SCGB2A1, SLITRK5, CD4, FSTL1, AZU1, KLRF1, MYC, EIF4H, VSIR, FYN, CD80, TNFRSF19, ACP1, CD70, LILRB1, TIE1, ASGR1, UBE2N, TNFAIP6, PGF, FGF19, CLIC1, GZMB, CNTN4, CCNB1, APOB, CD84, TNFSF11, AGRP, GDF5, NRG4, IL17RC, GRP, SERPINA3, AURKA, NOG, SHH, CASP3, PLG, CA7, BMP6, PAPPA, SMPDL3A, SEMA6B, IGF2R, XPNPEP1, PPIF, FETUB, ULBP3, EPS15L1, EIF4G2, PKM, PDE4D, ABL1, CAST, SERPINA10, MMP17, RET, SERPINA5, SLAMF7, PDXK, PRKCG, PDGFRA, SPHK1, F9, NTRK1, CST4, MMP13, IL10RB, CCL19, BMP7, SOD2, IGFBP4, PDE3A, CTSG, CD33, CHIT1, ENO1, NOTCH2, ICAM2, IGFBP2, BID, PLXNB2, TGFB1, CCL3, AHSG, VAV1, ANGPT1, SRC, CX3CL1, LCK, ADAMTS15, HAMP, PDIA3, HAPLN1, MMP12, FCGR1A, NUDCD3, MAPK13, TMPRSS15, ALB, CD59, APOA1, LGALS8, CRIPTO, VIP, KLK5, MCL1, NEGR1, EDA2R, BAD, TNC, TNFRSF17, CDH1, FCGR3B, CCL1, MMP8, CHST15, TNFRSF4, H2AZ1, DSC2, FABP5, TNFSF13B, XCL1, FGF16, IL1R1, SFTPD, FGF5, NTN1, PRTN3, TPSG1, GFRA1, IL27RA, CTSV, CXCL10, CCDC80, PTHLH, PRSS2, TNNT2, CCL24, ANGPT4, CTSH, PLXNC1, DAPK2, BCL2L1, KPNB1, FGF20, COL8A1, STK16, NRG1, FLRT2, TNFRSF9, PDE2A, CHGA, SOST, LRRTM1, INHBA, GPC6, ANXA2, LMAN2, ADGRE2, CLEC11A, SECTM1, PES1, CSF3R, RSPO3, MAP2K4, CCL28, L1CAM, JAK2, KIR2DL4, SELL, ENG, ENTPD5, TGFBR2, TGM3, EREG, DIABLO, FRZB, TPI1, BMP10, HINT1, NID1, PRKCQ, FCER2, PECAM1, PPA1, PDK1, SYNCRIP, MIA, SPINT2, ASAH2, IL4R, CSK, MAPK11, CNTN5, LY86, IGF1, UBE2L3, UFM1, CCL20, GPD1, TYRO3, TOP1, REG4, BCL6, MAPK9, CD200R1, ATP5PO, PLA2G2A, CD55, PRDX1, SCARF1, EDAR, IL18RAP, ARPP19, GP6, MMP16, CCN2, MIF, HCK, NCR2, SH2D1A, KIRREL3, MATN3, UNC5D, KRT18, SERPINA6, EPHB6, FGFR2, CA6, IL11, PRKCZ, CCL16, FASLG, CLEC7A, LTF, MET, PDE11A, SIGLEC7, IDE, LCMT1, MMP2, MSN, CA13, H2AC25, CSF2, MDM2, COL18A1, CFHR5, LGALS9, CNTN2, ICOS, AFP, KYNU, CAMK1D, HS6ST1, EHMT2, GPC3, SMOC1, NTRK2, LTBP4, RPS6KA5, GOT1, EPO, STAT3, TFPI, ADAM9, FCN2, OAS1, CRISP3, TNFRSF1A, EPB41, IL20, FTCD, ESR1, SIGLEC1, HIF1A, VTA1, GDF2, CFB, ROBO2, FGF12, CSF1, IFNAR1, PLA2G5, PIM1, HSD17B1, PPBP, RAC3, F11, F3, ADAMTS13, S100A6, FGF8, IL17A, MED1, TFF3, NACA, AGR2, TPM4, ALCAM, CNTFR, AKR7A2, CPNE1, ADCYAP1, PIK3CG, CRLF2, LRP1B, APOM, CD5L, CADM1, TNFRSF12A, CD36, SIRT2, NOTCH1, OCIAD1, DHH, FN1, FLT3, THPO, ENO2, USP25, IL5, DDX19B, PTEN, IMPDH1, TACSTD2, CCL11, TNFRSF13C, SMAD2, WFIKKN1, FLRT1, TGFBI, CD22, JUN, ADAMTS5, LRRTM3, TNFSF12, S100A7, CAMKK1, IL17D, TNFRSF8, IMPDH2, CHEK2, PSME3, CKB, CCL3L1, CNTF, EPOR, CCL22, ICAM5, IL10RA, DBNL, ULBP2, GDI2, ULBP1, MAPK8, LYN, ATP5F1B, AFM, DCTPP1, CD83, PPY, IL6, UBC, CSNK2A1, ICAM3, IL2RG, DDR2, LGMN, IL7R, CD63, MAPK12, INS, GSN, PDGFB, BCAR3, LYZ, CTSC, OPCML, HNRNPK, EPHA5, HEMK2, CXCL8, GPT, SNX4, HPX, SEMA5A, SERPINA1, MFRP, CNTN1, BOC, RNF43, HRG, FLT3LG, POMC, VCAM1, CST7, ZNRF3, ACVR1B, IFNL1, CST3, EPHA10, BIRC5, TEC, ESD, SPON1, IL13RA1, IGFBP7, FGF7, GHRL, RPS27A, SKP1, FCN3, CFD, ING1, PTK2, PTH, MSR1, RSPO4, ICAM1, FCRL3, TNFSF18, IL17RB, TNFRSF21, ROR1, MAPK14, WNT7A, FGF2, CCL21, CD177, SEZ6L2, CPB2, TSLP, NPPB, ADAMTS1, PDE7A, NME1, HGF, GFRA2, FGFR1, TNFRSF13B, PEX5, PRDX6, HSPA1A, PGM1, FOLH1, CRK, SLC25A18, MFGE8, ANXA1, PDE9A, ESM1, INSR, MBD4, STAB2, SGTA, AIMP1, NAMPT, FABP3, TPM1, NR1D1, NRCAM, IL10, COLEC11, EFNB2, KIT, PRL, CDH6, IL15RA, CD226, ADIPOQ, HSP90AB1, MDH1, HHLA2, UCHL1, GSTA3, ARG1, UBE2I, ANP32B, SPOCK2, FUT5, ELANE, BCL2L2, ANGPTL4, KLK11, SHC1, SFRP1, MUC1, CCL4L1, PPIE, DDR1, PTPN1, CRELD1, TNFSF15, CADM3, LTA4H, PRKCD, RPS6KA3, RPS7, CA1, FGF9, PTN, IFNG, VTN, HK1, IDS, RGMA, HSPB1, CDC42BPB, ACAN, HIBADH, CAMK1, HSD17B10, CFH, PRDX5, CD109, SPARC, TLR2, CTSD, SPARCL1, GAPDH, IL1RN, MAPKAPK2, MICB, CDH3, METAP1, PLA2G2E, GPC5, ABL2, CHKB, CDH2, VEGFA, ERP29, CKM, CD207, GDNF, EPHA2, PSMD7, MAP2K1, KNG1, CD300C, EIF5A, RARRES2, SPHK2, PROS1, BMPR2, ANK2, STAT1, VWF, WIF1, SAA1, TG, IL13, ISLR2, GFRA3, GNLY, MAPKAPK5, SLPI, MAPK3, IFNB1, TXNDC12, RPSA, LILRB2, IL19, AMN, TNFRSF10A, KLK8, TNFRSF10D, LDLR, BCL2A1, ENTPD3, IL1RAP, NGF, LTBR, C9, SLITRK1, FCGR2B, CSF3, APP, ACY1, HMOX2, TIMP3, PON1, CST1, IL9, GDF11, LY9, DKKL1, MRC1, CCL8, PFDN5, TBP, APCS, REN, PEBP1, CD200, PRKCA, FGFR4, CTSF, MEPE, EPHA1, GPNMB, PAK6, CXCL16, IL12RB2, EFNA3, APOE, LGALS7, MYBPC1, LYVE1, IL36R, ADAMTS4, H1-2, BTC, AKR1A1, CCL23, RGMB, AGER, PCSK9, SHBG, SERPINA4, EFNA2, TNFRSF11A, SNRPF, CCL14, PCNA, KRAS, SPP1, IL20RA, PROK1, DSC3, PSPN, PRSS22, VEGFD, IL5RA, COMMD7, PSMA2, KLK6, GDF15, CDH12, SORCS2, RNASEH1, STIP1, LRP8, XRCC6, ADM, CTSS, LAG3, PROC, SCARF2, UBE2G2, ANG, LCN2, FLRT3, BDNF, CXCL11, SOD3, RPS3A, AMIGO2, FSTL3, ECM1, HJV, EFNB1, LGALS3BP, CDH15, LPO, IL17RD, HSPD1, FGG, C7, TNFRSF10B, TGFBR3, C2, PDGFRB, NSFL1C, KLK13, CPE, TIMP2, MAPT, FER, PSMA6, DCN, ITIH4, NTF4, IL6ST, THBS2, IL22RA1, CCL15, WFIKKN2, FCAR, SLAMF6, ESAM, TNFRSF1B, EEF1B2, BTK, RTN4R, SERPINA7, POR, AIP, CHI3L1, IGFBP3, PAFAH1B2, EPHB2, AK1, FUT3, MMP9, TFF1, EPHA3, SOD1, APOD, SIGLEC14, SNAP25, HBEGF, IL36A, ACP5, LIN7B, NLGN4X, IL2, LRPAP1, MST1R, S100A9, TPSB2, NMT1, CD40LG, CALR, PRKCB, CD86, FGF18, OLFM4, IL17RA, PCSK7, BGN, IL7, RXFP1, IBSP, C5, DSG1, CXCL9, TK1, TPM2, LCORL, NAGK, C3, PLAUR, BSG, FAM3B, ADGRG5, CD47, GH1, BCAN, FGFR3, CXCL13, PAK3, CCL2, SERPIND1, CXCL12, TBK1, IL24, KLK3, STUB1, PRKACA, ADSL, IL18R1, BIRC3, CTSZ, IL34, PDCD1LG2, FCGR2A, HSPA8, VEGFC, TNF, IL17B, MMP7, CTSA, PRSS1, SELE, ANXA6, DNAJB1, DYNLL1, MBL2, CHL1, SMAD3, YWHAZ, ENTPD1, EPHB4, P4HB, IDUA, HNRNPA2B1, MAP2K2, PTK6, CBX5, MAP2K3, CCL13, CAPG, HNRNPAB, HMGB1, DYNLRB1, LIFR, MAPK1, NTN4, IL33R, ERBB3, MATK, BPI, F5, CDH5, FGR, GDF9, FST, NTF3, NRP1, FGF4, IGFBP6, IL25, EFNA4, BRF1, NRXN1, YES1, CTF1, TGFB3, B2M, ERAP1, HAT1, NXPH1, GFAP, ERBB4, KLRK1, LAYN, SUMO3, CST6, ISG15, KLK12, IL22, LRIG3, BCAM, FABP1, SST, KDR, RASA1, GRB2, FAM107B, PTPN2, LTA, RETN, MATN2, PPID, ALDOA, PA2G4, TNFRSF6B, PYY, KLKB1, PIGR, DKK4, TYK2, RAN, CA3, CXCL1, GP1BA, IL1R2, CCL5, GHR, KAT6A, PRSS3, SEMA3A, CCL7, CXCL5, NCR3, SPTAN1, ARID3A, AIF1, EIF4EBP2, CNDP1, PTPN6, NTRK3, ADAM12, CYCS, GZMA, CAT, DLL1, SFN, UBB, BMP1, GREM1, NCK1, BST1, PAK5, FAS, IL22RA2, DYRK3, LUM, MMP3, PRSS27, RBP4, DSCAM, NRXN3, C1R, PPP3R1, HTRA2, S100A12, H2BC21, ECE1, TNFRSF14, ARSB, PGD, LSAMP, PLA2G7, YWHAQ, SELP, GRAP2, SERPINE2, SPOCK1, SPINT1, JAG1, PDGFA, FGF6, TNFSF9, CST2, LGALS4, PLAU, AGT, MASP1, CDKN1B, MRC2, SEMA6A, RAD51, PIANP, MMEL1, PI3, TKT, JAM3, IFNA10, MAPKAPK3, LRRK2, IL3RA, IL1B, SERPINF1, COL23A1, CNDP2, KPNA2, GSTP1, TNFSF14, IGFBP5, CAMK2A, DKK3, LEP, SIGLEC6, LGALS3, CKAP2, TGFB2, EFNB3, PARK7, FGF1, PDE1A, PDE5A, KIR3DS1, A2M, TIMP1, SERPINC1, KLK4, LMNB1, C6, IFNL2, CD274, MMP10, TLR4, JAML, IL2RA, H3C1, ACE2, AKT2, METAP2, PTPN11, IL23R, EGF, BCL2, CCL26, NAPA, SBDS, TAGLN2, RBM39, TF, UFC1, IL3, JAM2, CLU, PTGS2, POSTN, STC1, AMH, SEMA3E, CDON, CTSE, PLA2G1B, HMGN1, TYMS, RELT, EIF4A3, IL12RB1, ROBO3, DPP7, PSME1, NPPA, CA2, AREG, FAM107A, IL4, GRK2, TNFRSF11B, CASP2, IL18BP, NCR1, PGAM1, STK17B, TEK, CDC37, CRYZL1, COLEC12, TFF2, PLA2G10, PDXP, SNCA, CLEC1B, F7, HDAC8, TNFSF8, CCL25, MPL, CCN6, OMD, CEBPB, TP53, SCT, KEAP1, F2, CLC, CAMK2D, CA4, HMGCR, IFNA7, PIAS4, EFNA5, ENPP7, CD48, PPIB, C1QBP, CYP3A4, TPO, REG1A, CCL27, OLR1, CRTAM, HPGD, GRN, ETHE1, FGF17, IGFBP1, FLT4, HIPK3, PF4, PRLR, PLCG1, IL17F, CTLA4, GCKR, CA10, GCG, NID2, NANOG, ANXA5, CSF1R, GPI, IL1RAPL2, SIRPA, LBP, CFI, HAVCR2, FAM3D, BMPR1A, IFNA2, DLL4, CHST2, PDPK1, DNAJC19, RPS3, SERPING1, DUSP3, CHEK1, CCL18, YWHAB, STX1A, SCARB2, GZMH, UNC5C

Column: Datasheet2.xlsx-SuppTable3-Data_feature_A
Genes (160): CDH3, TIMP2, F3, IL22RA2, RSPO3, PTH, CSF2, PLG, EFEMP1, ANG, S100A6, AHSG, CLEC7A, FSTL1, COLEC12, HSP90AB1, PLA2G2A, FABP3, IGFBP1, PRSS1, SPON1, EFNA4, RET, BMP10, NPPA, SERPINF1, IL1R2, RAC3, VEGFA, FCN3, F10, PDE11A, IDS, CST3, VEGFD, HJV, CNTN5, IL33R, TNNT2, H2BC21, EFNB1, WFIKKN1, LTBP4, CNTN4, ADIPOQ, UNC5D, EGFR, NPPB, REN, CAPG, STC1, B2M, SERPINA1, GPC3, TIMP1, CCL14, CHRDL1, CA6, SEMA5A, JAM2, RBP4, SERPINF2, FST, ESAM, CDH6, WIF1, PROS1, RARRES2, SHBG, MMP7, CA13, PKM, MAP2K2, REG1A, RSPO4, ERP29, SELL, PRSS2, SFN, POSTN, APCS, AMH, PSMA2, RPS27A, H3C1, RELT, PCSK9, PGD, FGF23, CD93, TIE1, AGER, CD4, THBS2, HSPA1A, SECTM1, IGFBP4, MED1, ALCAM, JAM3, FETUB, ANGPT2, FAP, FSTL3, TNFRSF13C, SLPI, PI3, TNFRSF19, EIF5, NBL1, CFH, IBSP, ADAMTS13, IGFBP6, C9, KRAS, CRP, MBL2, KLK3, HDGFL2, SNCA, PROC, AFP, SPOCK2, MB, DSC2, MAPK11, METAP2, PSPN, KDR, LCN2, IGFBP2, GDF15, BMP1, GHR, CFD, ROBO2, ACP5, EDA2R, MMP2, LSAMP, CST6, CHST15, CST1, PIANP, AFM, APOM, CDNF, AIP, INS, CCL18, CD59, BGN, CTSV, TNC, TFF3, PTN, ASAH2, CCL3L1, AGT

Column: Datasheet2.xlsx-SuppTable4-Data_feature_A
Genes (100): AMH, THPO, SERPINF1, DCTN2, IGFBP2, EFNA4, STC1, NPPA, PRLR, KDR, EPHA2, CRIPTO, CRK, RELT, PRSS2, CADM3, TNFRSF1A, EPO, IL1RN, DSC2, CALR, HAVCR2, RBM39, BMP6, CST3, VEGFD, SOD2, PARK7, CCL15, PTH, NUDCD3, NRXN1, ASGR1, TFF3, TNFRSF19, BMP10, FGF23, NOTCH1, LGALS9, ANGPT2, TNFSF15, TNFRSF21, TNFRSF4, CHGA, PYY, FSTL3, B2M, NBL1, TFF2, IL15RA, CAPG, CD27, ENTPD5, FAP, EPHB2, CDON, CXCL9, S100A9, THBS2, MAP2K4, FABP3, CD84, CSF1, HINT1, DLL4, NRP1, NSFL1C, CXCL10, PLG, IL17RC, UNC5C, PLA2G1B, CNDP1, DCTPP1, F3, MMP10, MMP12, UNC5D, TNNT2, CBX5, SPON1, RSPO4, TNFRSF18, CSRP3, CSF3, SHC1, NCR1, PI3, NPPB, GDF15, GHR, CD300C, GOT1, EFEMP1, DLL1, MED1, CST1, EPHB6, TXNDC12, SCARF1

Column: Datasheet2.xlsx-SuppTable4-Data_feature_B
Genes (145): CST3, TFF3, B2M, ECE1, MAP2K4, ANGPT2, FGFR1, CA6, RSPO3, CXCL8, CSF3, LCN2, FLT4, CFC1, RBM39, BGN, JAM2, LYVE1, ROR1, GOT1, PPY, NSFL1C, EDA2R, EFEMP1, ANXA1, REG4, CHI3L1, IL1RN, NBL1, HRG, HDGFL2, PRKACA, NPPB, GDF15, ADAMTS5, ENO1, PI3, TPSB2, PIANP, FCN1, IL22, GPD1, SOD2, BMP1, CPB2, MMP12, GSTP1, SPP1, SCARF1, CAMK1, IL2, TNFRSF4, KLK11, LAYN, LY9, CNTN4, CDON, MMP1, LCMT1, CCL7, NPPA, UNC5C, PLG, BMP10, TNFRSF1A, MMP7, IGFBP4, NUDCD3, FABP3, GHR, DDR2, PLA2G1B, FCGR2B, TNFSF15, IGFBP6, GPC5, ADAMTS13, COTL1, EFNA4, EIF5, CCL15, TNFRSF1B, EFNA5, TIMP1, FAM3D, PYY, EFNB1, RELT, CST5, IL18RAP, CAPG, NTRK2, JAK2, VEGFA, IL1RAP, CHIT1, CD84, F3, IL17F, MCL1, EGFR, CADM3, REG1A, BMP7, H1-2, FAP, SMOC1, MICB, VEGFD, SEMA6B, TIMP2, TNNT2, NCR1, EPHA2, CHRDL1, INHBA, FABP1, THBS2, ISG15, CD59, ASGR1, CCDC80, IL15RA, SPON1, RSPO4, H3C1, CA3, DSC2, ACP5, LTF, CD4, AHSG, CST2, CCL18, NOTCH1, FCN2, NRP1, PLAUR, HSPA1A, DLL4, IGFBP2, SECTM1, KDR, FSTL3, VWF

Column: Datasheet2.xlsx-SuppTable6-Data_feature_A
Genes (88): THBS2, TNFRSF19, TNFRSF1A, CXCL9, RELT, IL1RN, FSTL3, GAS1, CRIPTO, PARK7, TFF3, PI3, IL15RA, HAVCR2, LAYN, CST1, ROR1, VEGFD, SOD2, FABP3, EPHB2, AMH, PRSS2, SPON1, RSPO3, EFEMP1, F3, CST5, CXCL10, CSRP3, SLPI, MED1, MMP12, NRXN1, BMP10, TXNDC12, GDF15, MMP7, ASGR1, DCTN2, BMP1, CSF3, PLG, CCL15, PRLR, RSPO4, ADAMTS13, PYY, EFNA4, ANGPT2, EPHA2, FAS, CAPG, SMOC1, STC1, CHGA, SERPINF1, CST3, CRELD1, IGFBP2, EPHB6, FAM3B, CXCL8, TNNT2, CSF1, B2M, CD55, FGF23, SCARF1, PTH, CTSZ, DLL1, UNC5C, TNFRSF4, MAP2K4, LGALS9, KDR, NOTCH1, CDON, NPPA, POSTN, TFF2, NBL1, IL17RC, DSC2, NCR1, NPPB, CD300C

Column: Datasheet2.xlsx-SuppTable6-Data_feature_B
Genes (128): FAP, TNFRSF4, CHI3L1, CCL18, CAMK1, BMP10, CD300C, CXCL8, PYY, MCL1, EFNB1, PTH, CA3, CHRDL1, SPON1, CD48, EDA2R, TNFRSF1A, CPB2, IL18RAP, IL22, TNFRSF13C, HDGFL2, EPHA2, C7, TIMP2, IL15RA, ROR1, RELT, TPSB2, PRSS2, REG1A, DSC2, LTBP4, GPC5, TIMP1, NBL1, PPY, STC1, HSPA1A, LCN2, EFEMP1, F3, FAM3D, PLG, FABP3, CST5, CD59, COL18A1, CHIT1, SECTM1, CCDC80, MAP2K4, EGFR, NCR1, TNFRSF19, ADAMTS13, RSPO3, UNC5C, ISG15, MMP7, FSTL3, HAVCR2, GDF15, ANGPT2, KDR, AGER, PIANP, HRG, CCL15, ANXA1, NRP1, VEGFA, MMP12, NPPB, GHR, NPPA, GSTP1, IL33R, RBM39, DDR2, THBS2, VEGFD, ADAMTS5, BMP1, FGF23, REG4, PLAUR, EFNA4, B2M, REN, IL17F, CFC1, CD93, NRXN3, IGFBP6, CD4, VWF, FGFR1, TNFRSF1B, JAM2, LYVE1, ASGR1, PI3, EIF5, NOTCH1, CAPG, SCARF1, KLK11, SPP1, CST3, IGFBP2, FCGR2B, TFF3, TNNT2, ENO1, CCL7, CST2, H1-2, H3C1, SMOC1, EFNA5, CFD, SLPI, FGF1, LAYN, CLEC4M, RSPO4

Column: Datasheet2.xlsx-SuppTable8-Entrez_Gene_Symbol
Genes (209): LCN2, DLL4, ACP5, CAPG, IGFBP2, DCTPP1, ENO1, ANGPT2, SEMA6B, CST1, COTL1, EPHB6, FABP3, CD300C, MICB, EFNA4, GSTP1, HINT1, PLG, CXCL9, EIF5, TXNDC12, EGFR, LYVE1, KDR, ANXA1, HDGFL2, FAM3D, FABP1, GPC5, POSTN, TNFSF15, BMP10, CXCL10, MAP2K4, HAVCR2, REG1A, ADAMTS13, C7, SERPINF1, ECE1, DCTN2, H3C1, COL18A1, UNC5D, UNC5C, CFC1, NUDCD3, CA6, PIANP, CCL18, PRLR, SOD2, REG4, S100A9, IL1RN, CHI3L1, FGFR1, CST5, TNNT2, CCDC80, AHSG, IL1RAP, RSPO3, CAMK1, LTF, SPON1, BGN, EFNA5, SHC1, ASGR1, RSPO4, KLK11, SCARF1, JAK2, CD93, CADM3, BMP6, CSF1, VEGFD, NRXN3, BMP7, JAM2, GDF15, STC1, IL17RC, ENTPD5, TFF3, SMOC1, IL17F, HSPA1A, CST3, INHBA, RBM39, B2M, REN, GAS1, DSC2, PPY, LY9, MMP10, RELT, FAS, EDA2R, PLAUR, LTBP4, EFNB1, CSRP3, CD59, NTRK2, EFEMP1, FAM3B, CCL7, TNFRSF4, FGF23, VWF, PRKACA, MED1, CTSZ, IL33R, TIMP1, TNFRSF21, CA3, CRIPTO, F3, CNDP1, CHRDL1, CXCL8, MCL1, CD84, AGER, IL2, PYY, CHGA, CALR, CD55, FGF1, DDR2, FLT4, CRK, GHR, CRELD1, AMH, FAP, CBX5, CST2, THBS2, NBL1, SECTM1, NSFL1C, GOT1, TNFRSF18, EPO, CD4, TNFRSF19, CLEC4M, GPD1, PI3, NOTCH1, FSTL3, LCMT1, MMP1, VEGFA, H1-2, CSF3, NRXN1, ISG15, TNFRSF13C, CD48, DLL1, SLPI, IL22, SPP1, TNFRSF1B, CDON, EPHA2, PTH, MMP12, HRG, THPO, TPSB2, IGFBP4, FCN2, ADAMTS5, PLA2G1B, EPHB2, TNFRSF1A, CFD, CHIT1, ROR1, PRSS2, BMP1, NRP1, MMP7, CNTN4, TIMP2, FCGR2B, LGALS9, NCR1, LAYN, CD27, TFF2, IL15RA, CPB2, PARK7, IGFBP6, IL18RAP, CCL15, FCN1

Column: fcvm-10-1123682.nxml--Feature_B
Caption: chosen threshold and compared the AUC values in both CDCS and IMMACULATE. Of these, **Table 4**  The predictive performance and hazard ratios of the top ten pairs of data features with the highest AUC and largest magnitude of d-scores for HF in the CDCS and IMMACULATE cohortsHRNT-proBNPFSTL3E/e'TFF3BNPCST3GDF15B2M
Genes (7): CST3, B2M, HR, NPPB, TFF3, FSTL3, GDF15
